Paper: PMC9793359
Source: Rummagene, which extracts columns of genes from supplementary tables. Genes are given as human symbols even where the study used another organism, and not in the table's order.

Column: 41392_2022_1239_MOESM1_ESM.docx-0-Gene_names
Caption: proteins of molecular weights between 30 KD and 40 KD were identified (supplementary Table **S1**)  Supplementary-Materials
Genes (84): COPE, HSD17B12, NOSIP, CDK5, COQ5, CDCA8, NEK7, ANP32E, SFXN2, RDH14, MMACHC, TMX1, KCTD12, SSR1, SPG21, SLC25A5, CDK2, STUB1, DERA, TRMT61A, MGME1, EIF2B1, FHL2, CYB5R1, GTF2B, PYCR1, VTA1, ANXA5, OTUB1, ECHDC1, UCK1, MRPS2, OSGEP, SRM, UCHL5, PNP, STOML2, CNOT8, PGP, C1QBP, TYMS, MBD3, PSMG1, TIMMDC1, HADH, ECHS1, SDHB, FBXO45, DECR2, GOLPH3, SKIC8, SLC25A22, HAX1, RACK1, SUCLG1, GCLM, DECR1, TACO1, CDK1, PSMD14, PRPS2, EMC2, TOMM34, ETFA, VDAC3, MEMO1, FAHD2A, RDH13, ADPRS, SDCBP, MDH2, RNASEH2A, TSFM, MRPL46, VDAC1, MTCH2, TIMM50, ATP5F1C, PYCR2, ESD, CYC1, CYB5R3, RDH11, TST
